Paper: PMC9126361
Gene lists read by software from the paper's tables and supplementary files (Rummagene). Names were converted to human gene symbols, whatever the organism studied; row order is not kept.

Column: CTM2-12-e835-s001.docx-2-Gene
Caption: fragments were amplified by two‐step polymerase chain reaction (PCR) with the indicated primers (Table **S1**)  Supporting Information  Click here for additional data file
Genes (8): CDKN2B, CDKN2D, CDKN1C, CDKN1A, EZH2, CDKN2C, CDKN1B, CDKN2A
